Paper: PMC7736066
Gene lists read by software from the paper's tables and supplementary files (Rummagene). Names were converted to human gene symbols, whatever the organism studied; row order is not kept.

Column: v1.xml-Table_2-Gene_Chromosome
Genes (13): CHRNB1 POLR3B MYH7 ENPP1 CA5A ALB SCN5A COL2A1 FGF10 KANSL1 ANK1 EPHB4 SCN8A
